Paper: PMC8789884
Gene lists read by software from the paper's tables and supplementary files (Rummagene). Names were converted to human gene symbols, whatever the organism studied; row order is not kept.

Column: fimmu-12-805404.nxml--Abbreviation; Table_1.docx-0-Table_S1_Serum_48_cytokines_abbreviations_and_their_detection_limit_pg_mL_1
Caption: detected in the serum samples, and their abbreviations and descriptive statistics were exhibited in **Table 2**  Serum 48 cytokines, abbreviations, and their descriptive statistics in children with HDM-induced AR (pg/mL)Basic FGFβ-NGFCTACKEotaxinG-CSFGM-CSFGRO-αHGFIFN-α2IFN-γIL-10IL-12(p40)IL-12(p70)IL-13IL-15IL-16IL-17IL-18IL-1αIL-1βIL-1raIL-2IL-2R αIL-3IL-4IL-5IL-6IL-7IL-8IL-9IP-10LIFMCP-1MCP-3M-CSFMIFMIGMIP-1αMIP-1βPDGF-BBRANTESSCFSCGF-βSDF-1αTNF-αTNF-βTRAILVEGF
Genes (25): IL17A HGF KITLG VEGFA IL6 IL5 IL18 IL13 IL1RN CCL2 MIF IL4 IL3 CCL27 CCL5 CXCL10 LIF IL9 IL2 CXCL9 TNFSF10 IL10 IL7 CCL7 IL15
